Paper: PMC12039275
Source: Rummagene, which extracts columns of genes from supplementary tables. Genes are given as human symbols even where the study used another organism, and not in the table's order.

Column: 12931_2025_Article_3251.nxml-Table_3-Unnamed_0
Genes (7): ARCN1, CCL11, CCL2, CXCL1, CXCL10, CXCL8, CXCL9
